Gene lists read by software from the paper's tables and supplementary files (Rummagene). Names were converted to human gene symbols, whatever the organism studied; row order is not kept.

Genes (13): MEIS1 MYC STAT1 BRCA1 LEF1 DBP NKX2-5 TBP ATF6 BACH2 HOXA4 YY1 IRF1
Column: 1752-0509-7-S2-S11-S1.xls-Sheet1-TF
Caption: late stages of the lung development are shown in Figure 6 (see Additional file **1**)  Additional file 1The excel file for the circuits shown in Figure 6  Click here for file

Paper: PMC3866260
